Paper: PMC7511359
Gene lists read by software from the paper's tables and supplementary files (Rummagene). Names were converted to human gene symbols, whatever the organism studied; row order is not kept.

Column: 41419_2020_3001_MOESM1_ESM.docx-0-Gene
Caption: Supplementary Information
Genes (7): FBP1, PGAM1, PDK4, ENO2, PKM, HK3, TNFAIP3
